Gene lists read by software from the paper's tables and supplementary files (Rummagene). Names were converted to human gene symbols, whatever the organism studied; row order is not kept.

Genes (17): CCL2, GAPDH, IL10RA, CSF2RA, TNFSF15, IL10RB, CCL5, CCL1, IL2RB, CSF1, MPO, IL10, CXCL8, CD14, CSF1R, TNFSF10, CCL3
Column: pone.0312406.s006.xlsx-S2_Table-Unnamed_1

Genes (5): IL2RB, CCR8, CSF1R, CCL3, CCL1
Column: pone.0312406.s007.xlsx-S3_Table-Unnamed_1

Genes (6): CCR8, CCL3, TNFSF10, CCL1, IL10RB, CSF2RB
Column: pone.0312406.s008.xlsx-S4_Table-Unnamed_1

Genes (6): IL10, CCL4L1, CRLF2, CCL2, CXCL16, TNFSF14
Column: pone.0312406.s008.xlsx-S4_Table-Unnamed_2

Genes (6): IL1RN, CCL4, CSF1R, IL9R, CCL24, TNFRSF10B
Column: pone.0312406.s008.xlsx-S4_Table-Unnamed_4

Genes (6): CSF1, IL2RB, CCL5, CCL3L1, TGFBR2, TNFRSF1B
Column: pone.0312406.s008.xlsx-S4_Table-Unnamed_5

Genes (5): TNFRSF9, CCL7, CCL3L3, CSF2RA, IL10RA
Column: pone.0312406.s008.xlsx-S4_Table-Unnamed_6

Paper: PMC11687802
